Paper: PMC10988239
Source: Rummagene, which extracts columns of genes from supplementary tables. Genes are given as human symbols even where the study used another organism, and not in the table's order.

Column: JCB_202401145.nxml-Table_1-Gene_with_mutation
Genes (19): TUBB2B FMR1 MYO5A TUBG1 TUBB3 DISC1 TUBB KIF3B NDE1 PAFAH1B1 TUBB6 CLIP1 KIF1A TUBB2A SYBU BICD2 DYNC1H1 TUBA1A KIF5A
